Paper: PMC5482622
Source: Rummagene, which extracts columns of genes from supplementary tables. Genes are given as human symbols even where the study used another organism, and not in the table's order.

Column: oncotarget-08-35848.nxml--CARDIA_GC
Caption: (intestinal/diffuse) showed significant associations with specific GC subtypes (Supplementary Tables 5 and 6). Table **3**  Association of DNA repair gene polymorphisms with anatomical and histological subtypes of gastric cancerGen db SNP IDERCC4NON-CARDIA GCGenXPCXRCC3POLGTP53LIG3BRIP1INTESTINAL GCERCC5DIFFUSE GCAPEX1
Genes (10): BRIP1, LIG3, TP53, GEN1, POLG, ERCC4, ERCC5, XRCC3, XPC, APEX1
